Paper: PMC7381767
Source: Rummagene, which extracts columns of genes from supplementary tables. Genes are given as human symbols even where the study used another organism, and not in the table's order.

Column: ott-13-7007.nxml--ADAMTSL2
Caption: metastasis (Figure 1C). Sanger sequencing demonstrated that the resulting metastatic tumors contained 18 sgRNAs (**Table 1**)  Detected sgRNAs from Metastasis Tumor of LungANGFBLN5HPXMFAP4LTBP4
Genes (5): ECM2, ITIH4, CCN1, PCOLCE, BGN

Column: ott-13-7007.nxml--PRELP
Caption: metastasis (Figure 1C). Sanger sequencing demonstrated that the resulting metastatic tumors contained 18 sgRNAs (**Table 1**)  Detected sgRNAs from Metastasis Tumor of LungANGFBLN5HPXMFAP4LTBP4
Genes (5): ADAMTS2, MXRA5, MBL2, CPN2, SPP2

Column: ott-13-7007.nxml--SERPING1
Caption: metastasis (Figure 1C). Sanger sequencing demonstrated that the resulting metastatic tumors contained 18 sgRNAs (**Table 1**)  Detected sgRNAs from Metastasis Tumor of LungANGFBLN5HPXMFAP4LTBP4
Genes (5): HPX, MFAP4, LTBP4, ANG, FBLN5
